Paper: PMC8258961
Source: Rummagene, which extracts columns of genes from supplementary tables. Genes are given as human symbols even where the study used another organism, and not in the table's order.

Column: 13023_2021_1934_MOESM5_ESM.xlsx-Sheet1-UniProt_Entry
Caption: level changes within the RASopathy interactome comprises a total of 37 phosphoproteins (Additional file **5**)  Additional file 5: Table S5. Dysregulated phosphorylation in the RASopathy interactome
Genes (24): ABL1 AKT1 AXL BRAF CAV2 CRKL EGFR ERBIN FER GAB1 HCK IGF1R INSR MPZL1 NCK1 PECAM1 PLCG1 PTK2 PTPN11 RAF1 RASA1 SHC1 SIRPA SNX9

Column: 13023_2021_1934_MOESM5_ESM.xlsx-Sheet1-Gene
Caption: level changes within the RASopathy interactome comprises a total of 37 phosphoproteins (Additional file **5**)  Additional file 5: Table S5. Dysregulated phosphorylation in the RASopathy interactome
Genes (37): ABL1 AKT1 AXL BRAF CAV2 CRKL DPYSL2 EGFR ERBIN FER GAB1 HCK IGF1R INSR KDR KRT4 MAP2K1 MAPK1 MAPK14 MAPK3 MAPK7 MAPK8 MPZL1 NCK1 PDGFRB PECAM1 PLCG1 PTK2 PTPN11 PXN RAF1 RASA1 RPS6KA2 SHC1 SIRPA SNX9 YES1

Column: 13023_2021_1934_MOESM6_ESM.xlsx-Sheet1-Protein
Caption: sequence were included, independently of the study on their dysregulation in RASopathies (Additional file **6**)  Additional file 6: Table S6. Phosphosites of RASopathy proteins
Genes (22): A2ML1 BRAF CBL FGFR3 KAT6B LZTR1 MEF2C NF1 PPP1CB RAF1 RASA1 RASA2 RIT1 RRAS RRAS2 SHOC2 SHOX SOS1 SOS2 SPDYA SRCAP SYNGAP1

Column: 13023_2021_1934_MOESM1_ESM.xlsx-Table_S1_Tab_1_INTERACTOME-Interactin_Protein
Caption: and therefore they appeared duplicated. When eliminating the duplicated proteins, we ended up with 5**1**  Additional file 1: Table S1. The direct interactome of the RASopathy proteins
Genes (30): A2ML1 ANKRD11 BRAF CBL FGFR3 HRAS KAT6B KRAS LZTR1 MAP3K8 MEF2C MRAS NF1 NRAS PPP1CB PTPN11 RAF1 RASA1 RASA2 RIT1 RRAS RRAS2 SHOC2 SHOX SOS1 SOS2 SPRED1 SPRY1 SRCAP SYNGAP1

Column: 13023_2021_1934_MOESM1_ESM.xlsx-Table_S1_Tab_1_INTERACTOME-Gene
Caption: and therefore they appeared duplicated. When eliminating the duplicated proteins, we ended up with 5**1**  Additional file 1: Table S1. The direct interactome of the RASopathy proteins
Genes (477): A2ML1 ABHD17A ABHD17B ABI1 ABL1 ACTL6A ACTN2 ACTR6 ADCY2 ADCY5 ADCY6 AFDN AIFM3 AKAP13 AKT1 ALK ANKHD1 ANKRD11 APP AR ARAF ARHGAP35 ARHGEF7 ARID1A ARRB2 ARSL AURKB AXL BAD BAG6 BANP BCAR3 BCL2 BCL9L BDNF BIRC6 BLK BRAF BRAP BRCA1 BRD1 BRPF1 BRPF3 BTRC CABIN1 CACNA1G CAMK1 CAMK2A CAMK2B CAPNS1 CAV1 CAV2 CBL CBLB CCKBR CCNDBP1 CCT3 CD244 CD2AP CD33 CD40 CD6 CD84 CD99 CDC25A CDC37 CDC42 CDC73 CEACAM1 CFDP1 CFLAR CHUK CLCN4 CNKSR1 COPS3 COPS5 CPS1 CREBBP CRK CRKL CSF1R CSRNP2 CUL3 DCD DDAH1 DDR1 DGKH DGKZ DLC1 DLG1 DLG4 DMAP1 DOK1 DOK2 DPYSL2 DPYSL3 EGF EGFR EIF2S1 EIF3K ELOB ENTPD3 EP300 EP400 EPAS1 EPC1 EPHA2 EPHB1 EPHB2 EPHB4 EPS8L1 EPS8L2 ERBB2 ERBB3 ERBIN EVPL F2RL1 FAF2 FCRL3 FCRL4 FER FGF1 FGF10 FGF16 FGF17 FGF18 FGF19 FGF2 FGF20 FGF23 FGF4 FGF6 FGF8 FGF9 FGFR2 FGFR3 FGFRL1 FGR FLT1 FLT3 FLT4 FNIP1 FNIP2 FOXK1 FOXP3 FRS2 GAB1 GAB2 GAREM1 GATA4 GLS GMCL1 GNAI1 GOLGA7 GRB2 GTPBP6 H2AZ1 HABP4 HCK HDAC4 HDAC5 HDAC7 HFE HGS HRAS HSP90AB1 HSPA5 HSPD1 HTR6 IFIT3 IFRD1 IFT20 IGF1R IGF2BP2 IKBKB IKBKG IKZF3 ING4 ING5 INPP5D INSR INTS1 INTS6 IQGAP1 IRS1 ITPK1 ITSN1 JPH2 KAT2A KAT2B KAT6A KAT6B KAT7 KDR KHDRBS1 KIR2DL1 KIR2DL3 KIT KLB KLHL17 KLK6 KLK7 KMT2D KRAS KRT13 KRT17 KRT31 KRT36 KRT4 KSR1 KSR2 LAMTOR3 LAT2 LEUTX LIME1 LLGL1 LPIN1 LRP2 LYN LZTR1 MAL2 MAP2K4 MAP2K5 MAP2K7 MAP3K14 MAP3K8 MAPK14 MAPK7 MAPK8 MEAF6 MEF2A MEF2B MEF2C MET MFHAS1 MILR1 MPDZ MPIG6B MPZL1 MRAS MUC1 MYOCD MYOD1 MYOG NCALD NCK1 NCK2 NCOA1 NCOA2 NCOA3 NEB NF1 NF2 NFATC3 NFKB1 NFKB2 NGF NKX2-5 NPLOC4 NRAS NTF3 NTF4 NTRK1 NTRK2 NTRK3 NUAK1 OIP5 OSBPL3 PACSIN3 PAK1 PAK2 PAQR3 PDCD1 PDE6D PDE8A PDGFRA PDGFRB PDIA4 PDPK1 PEBP1 PEBP4 PECAM1 PHB1 PHLPP1 PIH1D2 PIK3CA PIK3CB PIK3CD PIK3CG PIK3R1 PIK3R2 PIK3R3 PIN1 PKM PLA2G12A PLCE1 PLCG1 PLCXD1 PLK2 PLXNA1 PLXNB1 PLXND1 POLR2A PPARG PPP1CA PPP1CB PPP1CC PPP1R11 PPP1R12A PPP1R12B PPP1R12C PPP1R13L PPP1R15A PPP1R15B PPP1R16A PPP1R16B PPP1R2 PPP1R2B PPP1R3A PPP1R3B PPP1R3C PPP1R3D PPP1R3F PPP1R7 PPP1R8 PPP1R9B PPP2CA PPP2R1B PPP2R5C PRMT5 PSMB6 PSMF1 PTK2 PTPN11 PXN RABAC1 RAC1 RAC2 RAC3 RACK1 RAF1 RALGDS RAP1A RAP1GDS1 RAPGEF2 RAPGEF4 RAPGEF5 RAPGEF6 RASA1 RASA2 RASA3 RASAL1 RASAL2 RASAL3 RASGRF1 RASGRP1 RASSF2 RASSF5 RASSF7 RB1 RBX1 RCAN1 RGL1 RGL3 RGS10 RGS14 RHOC RIN1 RIT1 RIT2 RLF RND1 ROCK2 ROS1 RPIA RPL17 RPS6KA2 RPS8 RRAS RRAS2 RRP1B RSF1 RUVBL1 RUVBL2 SACK1B SDC2 SEPSECS SERPINB7 SERPINE1 SF3B1 SFN SGK1 SH2B2 SH2D4A SH3KBP1 SH3PXD2A SHB SHC1 SHOC2 SHOX SIGLEC10 SIRPA SIRT1 SIT1 SKP2 SLA2 SLC7A8 SMAD2 SMARCA4 SMARCB1 SNRPG SNX9 SOCS1 SOCS3 SORBS1 SOS1 SOS2 SOX18 SOX5 SOX6 SP1 SPRED1 SPRED3 SPRY1 SPRY2 SPRY3 SPRY4 SPSB1 SPTBN1 SQSTM1 SRC SRCAP STK3 SYK SYNGAP1 TBC1D10C TBX1 TEAD1 TEK TERT THAP7 TIMM50 TNIP2 TOX4 TRAF3 TRAF6 TRIM28 TRIM32 TTC1 TWIST2 UBE2D2 UBE2I UBE2L3 UBIAD1 UGDH VCP VPS72 VRK2 WDR82 WDR83 WHR1 YAP1 YEATS4 YES1 YWHAB YWHAE YWHAG YWHAH YWHAQ YWHAZ ZAP70 ZDHHC17 ZDHHC19 ZDHHC9 ZNF74 ZNF778 ZNHIT1

Column: 13023_2021_1934_MOESM4_ESM.xlsx-Dysregulated_phosphoproteins-Gene
Caption: of the 27 RASopathy proteins and their interacting partners shows that 370 out of **4**  Additional file 4: Table S4. Dysregulated phosphoproteins in RASopathy animal models
Genes (118): ABL1 ABL2 AFAP1L2 AKT1 API5 ATP5PO AXL BCAR1 BRAF CAB39 CAV2 CDK1 CDK15 CDK16 CDK2 CDK3 CFL1 CRKL CTNND1 DOK1 DPYSL2 DTYMK DYNC1I2 DYRK1A DYRK1B DYRK2 EEF1E1 EFNB1 EFNB2 EGFR EIF3C ENO2 EPB41L2 EPHB3 EPPK1 FER FRK GAB1 GRIN2B GSK3A GSK3B HCK HIPK1 HIPK2 HIPK3 HMGA1 IGF1R INSR ISG20 ITSN2 KDR KMT2B KRT4 KRT8 LACRT LCK LMNA MAP2K1 MAP4 MAPK1 MAPK10 MAPK11 MAPK12 MAPK3 MAPK7 MAPK8 MCL1 MPZL1 NCK1 NEDD9 PALLD PARD3 PDGFRA PEAK1 PFN2 PGAM1 PLCG1 PPIB PRMT1 PSMA2 PTK2 PTK2B PTK6 PTPN11 PTPRA PXN RAF1 RAN RASA1 ROR2 RPLP1 RPS6KA1 RPS6KA2 RPS6KA3 RPS6KB1 SHC1 SIRPA SLC25A4 SNX9 STAT1 STAT3 STAT5A STIP1 SYN1 TCERG1 TLN1 TMSB4X TNK2 TNS1 TNS2 TP53 TSC2 TUBB VCL VIM WASL YARS1 YBX1
